Paper: PMC13721402
Gene lists read by software from the paper's tables and supplementary files (Rummagene). Names were converted to human gene symbols, whatever the organism studied; row order is not kept.

Column: v1.xml-Table_2-Target
Genes (5): AR, BCL6, BRD4, BRD9, MIF
